Paper: PMC4301490
Source: Rummagene, which extracts columns of genes from supplementary tables. Genes are given as human symbols even where the study used another organism, and not in the table's order.

Column: ol-09-02-0940.nxml--Chemotherapeutic_agent; ol-09-02-0940.pdf-0-Chemotherapeutic_agent
Caption: ADM, EPI and THP; however, the Saos-2/MTX4.4 cells exhibited no evident cross-resistance to DDP (**Table I**)  Resistance of Saos-2 and Saos-2/MTX4.4 cells to various chemotherapeutic agents [IC50 (μmol/l) mean ± standard deviation]MTXIFODDPADMEPITHP
Genes (5): TIMM8A, MTX1, ADM, UMOD, TFPI
